Paper: PMC11465934
Gene lists read by software from the paper's tables and supplementary files (Rummagene). Names were converted to human gene symbols, whatever the organism studied; row order is not kept.

Column: 13020_2024_1018_MOESM1_ESM.xlsx-Sheet1-S-Table_1_5_target_proteins; 13020_2024_1018_MOESM2_ESM.xlsx-Sheet1-mRNA
Genes (5): HSP90AA1, AKT1, EGF, MAPK1, MYC
